Gene lists read by software from the paper's tables and supplementary files (Rummagene). Names were converted to human gene symbols, whatever the organism studied; row order is not kept.

Genes (6): FLG, GAPDH, IL10, IL6, IVL, MMP9
Column: v1.xml-Table_1-Gene

Paper: PMC13507336
